Paper: PMC5620293
Source: Rummagene, which extracts columns of genes from supplementary tables. Genes are given as human symbols even where the study used another organism, and not in the table's order.

Column: oncotarget-08-68746-s002.docx-0-Supplementary_Table_1_Mutations_distribution_in_48_genes_among_9_cancer_types
Caption: were TP53 (93.33%), KDR (53.33%), MET (33.33%), HRAS (13.33%), APC (13.33%), and ATM (13.33%) (**Supplementary Table 1**)
Genes (48): ABL1 AKT1 ALK APC ATM BRAF CDH1 CDKN2A CSF1R CTNNB1 EGFR ERBB2 ERBB4 FBXW7 FGFR1 FGFR2 FGFR3 FLT3 GNA11 GNAQ GNAS HNF1A HRAS IDH1 JAK2 JAK3 KDR KIT KRAS MET MLH1 MPL NOTCH1 NPM1 NRAS PDGFRA PIK3CA PTEN PTPN11 RB1 RET SMAD4 SMARCB1 SMO SRC STK11 TP53 VHL
